Paper: PMC11533344
Gene lists read by software from the paper's tables and supplementary files (Rummagene). Names were converted to human gene symbols, whatever the organism studied; row order is not kept.

Column: 12864_2024_10836_MOESM3_ESM.xlsx-Sheet1-Additional_file_3_Table_S3_The_primer_sequences_for_qPCR
Genes (6): GAPDH, HMGN1, HNRNPAB, PIPOX, SPP1, THYN1

Column: 12864_2024_10836_MOESM8_ESM.xlsx-Sheet1-Additional_file_8_Table_S8_Differentially_expressed_mRNAs_in_testis_tissues_of_roosters_at_different_developmental_stages
Genes (42): ACSL3, ADCY9, AEBP2, ASPM, BCKDK, CASD1, CTIF, CTNS, DPYSL3, EMILIN2, FH, FHIP1B, GANC, GNL3, HADH, HERC4, ITGB5, LEKR1, LHFPL1, MPP3, NFATC2, NID1, NME4, NRAS, NTRK3, NUDCD3, OR52B2, OR6B1, PFKFB2, PHTF2, PROM1, PTP4A3, RBBP7, SEC24A, SHC1, SLC17A5, SLC49A4, SRD5A1, TSLIG3A, TVP23A, UBE2J2, ZFYVE28

Column: 12864_2024_10836_MOESM8_ESM.xlsx-Sheet1-Unnamed_6
Genes (42): ADCY9, APAF1, ASPM, BCKDK, BRIP1, BSDC1, BTBD10, BUB1, CCDC142, CCDC9B, CHST7, DPYSL3, DRC4, ELAPOR1, FAM234A, FHIP1B, GPR12, IPO9, ITGB5, LHX3, MADD, MDGA1, NFATC2, NRAS, NUDCD3, PDCD2, PDE1B, PFKFB2, PPP3CA, PROM1, PTP4A3, QSOX2, SHC1, SLC25A29, SLC38A12, SPATS2, TMEM178B, TSPAN32, TTC36, UAP1, UBTD2, USP42

Column: 12864_2024_10836_MOESM9_ESM.xlsx-Sheet1-Additional_file_9_Table_S9_Differentially_expressed_mRNAs_in_epididymis_tissues_of_roosters_at_different_developmental_stages
Genes (93): ACSM4, ALB, ARPC3, ASPA, ATP5PB, ATP6V1G1, C11orf58, C11orf96, C3, CA6, CBX6, CCN2, CCNO, CDC42EP2, CENPF, CFD, CHGB, CIAO2A, COL16A1, CTSK, DCSTAMP, DDIT4, DNAJC14, EIF5A, EMILIN1, FABP7, FOS, GADD45B, GC, GREM1, H1-10, HBA1, HK3, HPX, HSPB9, IER5, IFRD1, IL17RC, IRX3, JUND, KCNK3, LECT2, LRR1, MISP, MRPL17, MT-ATP6, MT-CYB, MT-ND1, MT-ND4, MT-ND5, MT-ND6, MYL6, NALF2, NDUFB2, NDUFB9, NDUFC2, NME2, NSA2, PIPOX, PSMB5, PYROXD2, RBM34, RPL14, RPL19, RPL21, RPL23A, RPL27, RPL32, RPL35, RPL37A, RPL38, RPLP1, RPLP2, RPS16, RPS17, RPS23, RPS24, RPS27A, RPS28, RPS3A, RPS6, S100A6, SBK2, SFTPA2, SLC6A19, SOX4, SPP1, TGM3, THYN1, TOMM6, TPPP2, TSC22D4, YBX1

Column: 12864_2024_10836_MOESM9_ESM.xlsx-Sheet1-Unnamed_6
Genes (65): ALB, ANKRD39, ATP5IF1, ATP5PB, ATRAID, C11orf58, C12orf57, CHCHD10, CHGB, CLEC14A, COA3, DDIT4, DEFB4A, DNAJC14, ECHS1, EIF5A, FGG, FOXD2, HBA1, HIGD2A, HMGN1, HNRNPAB, HPX, IGSF10, INO80B, LECT2, LRR1, MCRIP2, MRPL17, MT-ND1, MT-ND4, MT-ND5, MTERF4, MYL6, NDUFA1, NDUFA11, NDUFB2, NSA2, PIF1, QPRT, RPL14, RPL19, RPL21, RPL22, RPL23, RPL23A, RPL27, RPL32, RPL35, RPL35A, RPL38, RPLP1, RPS16, RPS17, RPS23, RPS24, RPS28, RRS1, S100A12, S100A6, SFTPA2, SLC6A17, TPPP2, VPS37D, YBX1
